Paper: PMC11565812 (part 3 of 4)
Gene lists read by software from the paper's tables and supplementary files (Rummagene). Names were converted to human gene symbols, whatever the organism studied; row order is not kept.

Column: media-2.xlsx-Differentied_-Significantly_UP-SYMBOL
Genes (1178): PIPOX, PAQR8, PAH, GTF2H5, MCF2, PNP, LRRN3, ALCAM, CFAP57, MTURN, OVCA2, DIRAS2, ANKRD66, CILP, LCORL, TCTN1, ZNF415, H2AC19, PHKG1, C12orf76, BCL2L2, FMO1, LRRN1, F2RL1, PCDHB5, ADAM32, SLC7A11, SCN9A, PCYT1A, PIGV, FAM181B, CETN2, CYCS, CD59, GPM6A, ARL6IP6, BCL2L14, CP, PTGR3, ISOC1, NAALADL2, KLF5, TMED7, ARL8B, LPAR1, TXNRD3, MFNG, TLR5, RTL4, FER1L6, SLC10A4, HTR2A, RHOQ, LDLR, RNF217, STT3B, TM7SF2, C1GALT1C1, KCNJ6, FGF12, RMDN1, SLC39A8, EFHC2, TOR1AIP1, PLEKHA2, FADS2, CCDC7, RNF6, HDAC9, AGBL3, SAMD9L, CCPG1, MAP6, SLC4A10, CFAP54, TPPP3, ADI1, FAM47E, PTP4A3, GADD45G, TMED8, TAGLN2, AGBL2, STOM, LRRC8B, STXBP5, PREPL, SRP9, STAMBPL1, TMOD1, SLC16A1, MMP24OS, AIFM3, S100A13, SLC30A6, HMGCS1, AKR1C3, ADAM33, MORN5, GNS, STK17B, ZNF608, USP46, ANTXR2, KIF9, ARL4A, SC5D, PAQR3, FBXO8, TMX4, MAEL, IQGAP1, FNTB, TRDN, ADAM22, IL33, ILDR2, HS6ST2, CNIH1, SPATA18, RNF11, CD200, RDX, VAMP3, CFL2, TGFB2, INTS6L, MGLL, ADGRL4, GBE1, C1S, KLHL13, TDP2, HIBADH, GLUD2, VWA5A, H3C14, ANKH, LRTM1, NDUFB5, ANXA2, DCUN1D1, FOXO4, LRRC3B, SPON1, UGP2, KPNA1, ZNF572, SYPL1, PABPC4L, PCDH17, CTBS, DDIT4L, ATG9A, ENPEP, PACRG, ST6GALNAC5, CD58, ITPRID2, HDHD2, ERAP2, WDR44, VIRMA, SIL1, SPARCL1, A2M, DNAI3, RPGR, EDNRB, SDC2, PIGP, CER1, USP25, KATNAL1, GNPTAB, NAT1, CEP83, SP100, ME1, LCNL1, LCAT, ZNF23, H3C15, ZNF521, MLF1, WDR11, LHFPL1, RSPH1, VCAN, FAM187A, CPT2, CDC20B, OGFRL1, SYNE3, MPC1, SNAI2, ITGA5, DRC1, S100A6, ENPP4, RIBC1, TSPAN3, DHFR2, DTNA, RPS6KA6, HSPA2, ADGRG6, ROBO2, GPR162, TUSC1, ITGA8, DPP8, PRDX1, SAR1B, MYCBP, TXNIP, CHPT1, INSIG1, CDH2, CIPC, LPAR6, NPNT, STARD4, ELF1, ITPR2, ACADVL, DNAH9, TMED5, AMACR, NRG1, F2R, ALPK1, PRDM8, NHS, SLC35A5, BBX, CLIP4, BMI1, PLSCR4, TMEM263, SMIM30, SLFN5, FAM149B1, CTNNA3, FGF13, CHAC1, VEPH1, ST6GALNAC2, PTPRQ, STON1, CERS1, ZBTB1, ADAMTS9, MACROD2, CPNE8, RRAS, TRIQK, DMD, DLC1, CLEC19A, B3GAT2, GSDME, PPFIBP1, SOCS4, TIAM2, BAZ1A, ANGPT1, CDH6, CHI3L2, GLB1, ZDHHC15, ESYT2, GDPD2, B3GNT9, VCAM1, TCF7, STRIP2, OLFM4, ADIPOR1, MAP1LC3B, HES5, HMGCR, EIF3J, AGPAT5, LCA5L, CREBL2, CAT, AGGF1, SOD3, GBX2, PPARG, TMEM35B, JCAD, TMBIM1, ACOT2, BCO2, SMAD9, MKKS, HES6, HSPB1, FAM81B, NIBAN1, GPRC5B, KIAA0040, RNF128, PCYT1B, PIMREG, RSPH14, JOSD2, MANEA, DNAAF11, B3GALT4, KIF21A, CDC50A, KDR, GNG12, AQP1, CCDC148, SFT2D1, NECTIN3, SKAP2, ANXA1, DZIP3, FSIP1, ZBTB7B, MOSPD2, LMAN1, ART3, CCL2, ARHGEF6, SELENOT, DHCR24, NAMPT, CFI, SYTL3, PLCD4, PIH1D2, TNC, SIAE, SEMA3A, FTCDNL1, ARMCX3, PODN, DNAI4, MMP2, CDK1, KCTD12, SRI, CLIC4, RTL8C, RHOBTB3, MINPP1, NAP1L5, SELENOP, FMO4, VPS4B, IFI44L, UFL1, USP12, SDC1, LRRC17, SLU7, SLC6A12, PRORP, PDE7B, GRAMD2B, AKR1C2, KCNA4, AHR, LAMA2, FPGT, OTOS, COL6A2, UBE2E3, FUT4, ERBIN, LRRC9, CLXN, DNAH7, AEBP2, RAMP1, SPA17, C4orf33, OXR1, PDLIM5, PRICKLE1, FYTTD1, ARLN, TSGA10, HS3ST1, TTLL9, SLC39A11, TOX, SLC9A9, TSPAN12, CUBN, S100A4, ZBBX, RNF13, MSMO1, CALCRL, SOS2, MAN1A2, NEB, PLA2G6, PON2, SEZ6, SERPINB1, DERA, DUSP14, PCDHB8, CIMAP1B, CFAP43, GSTM3, NME5, HDC, FHL1, DNAJC1, MKI67, NET1, FBXW4, APH1B, FBXL13, BTBD3, CFAP61, KCNH3, CFAP90, KLHL2, FOLR1, PCDH15, UBL3, INPP1, SPAG16, MOXD1, PLS3, LRRCC1, MINDY2, SBSPON, MTUS1, NXPH3, FNBP1, RAB4A, ANKRD40, SLFN11, SH3BGRL2, SULF2, COLQ, ELP4, GFAP, AASDHPPT, KLHL32, CFAP300, ACVR2A, STK3, NEK7, FBN1, SKA2, GRM7, ADAM9, KCNJ13, CFAP276, ARHGAP6, CLU, GALC, HOXB2, ASS1, GOLIM4, ZDHHC2, IRAK1, MRPS14, DHX40, SYT11, ABCA10, TSHR, MROH8, H2AZ1, PIWIL4, IMPG2, FHAD1, DPP4, CFAP157, ZNF83, ZEB1, RASSF2, CRYAB, PLAAT3, DCC, HEXIM1, ITM2B, CCSER2, PCDHB2, OSGIN2, CAVIN1, PLEKHO2, AGA, LGALS8, MDH1B, RB1CC1, SERPINF1, TMEM178A, THBS1, FOXN2, SKIL, IDI1, SLC15A2, OSBPL3, ACOT1, SAT1, RDH5, GAB2, TRPA1, CCDC33, SLC34A2, FGFRL1, FABP5, LRTOMT, BRAF, SCAMP1, ALDH3A1, IQUB, FGFBP3, FADS1, PAX6, GSTT1, RFTN2, TCF12, C1orf122, EVI5, P4HA1, CA2, GUCY1B1, FAM216B, MESD, PLOD2, ZMPSTE24, PDK4, BIN1, CLN5, TEKT1, TTC7A, CYBRD1, PDE8B, BORCS7, SLC71A1, MBNL2, DPYSL3, NT5DC1, GMPR, MDFIC, ZNF528, DNAJC25, EPB41L5, TTLL7, GPX7, CSRP1, THNSL2, VMA21, GABPA, MID1IP1, PBLD, NELL2, SETD7, BTBD8, IQCH, BTC, H3C8, SMIM15, ATL3, LAMC1, FBXO32, COL24A1, MED4, BBIP1, AURKB, CRYBG3, CDC20, NIPAL2, BTG3, METTL25, BEST3, CYP39A1, DCBLD2, SYNM, STXBP3, ITGAV, CYB5D2, TC2N, LRP1B, BASP1, MAP1LC3A, CALHM2, GOLM2, PLPPR4, PARM1, ARL5A, ACAT2, CDH11, ANXA5, EFR3A, CHN1, NSG1, PGM5, PLEKHA5, SWAP70, SRPRA, DIPK1C, ZMYND10, APOLD1, KIF20A, ARHGAP31, OSBPL11, C9orf50, PLEKHA4, TP73, STON1-GTF2A1L, NSDHL, PDZRN4, TSPAN11, CTNNAL1, UACA, ENKUR, APP, DOK5, CCDC141, NCOR2, ABCA5, PLEKHA6, SLC48A1, OPLAH, CROT, CIMIP6, AMPH, TAPT1, ANK2, ST8SIA1, RAB3IP, CIMIP2B, SPACA9, RPE65, DLGAP5, LCA5, COL5A3, FLNC, SAXO6, IGSF11, HINT2, ZFP69, RASSF3, FANK1, PLTP, FILIP1, LNPK, SYNPO2, LSAMP, SERINC3, NUP62CL, USP40, ZNF506, ZNF804A, GFPT2, MDK, SPAG6, PPM1K, DCAF12L2, ATG4C, CCNO, USP16, PCGF5, P4HA2, PEX2, CIRSR, RARB, PLCXD3, UBE2E2, DENND4A, NHLRC1, GRM1, NANOS1, TMEM106B, PHF3, TRIM2, PLAUR, ADGRL3, REEP1, HACD2, CD302, ZNF396, CHST10, C4A, CDK2AP1, YPEL4, TCERG1L, PRUNE2, P3H2, LAP3, FIBCD1, CSRP2, TYRO3, PPARGC1A, CYB5R1, RPAP3, TFPI, RHBDL3, REEP5, CPD, GGT5, FBXL3, KCTD21, SYDE2, MBNL1, MUSK, REEP3, CPQ, GALNT10, MTM1, COLEC12, TMEM167A, PDLIM4, FAM171B, ELOVL5, POLE3, ACSBG1, SGCD, MAN2A1, SPAG1, TRANK1, ARRDC4, RNF135, ASTN1, NUAK1, LGR5, BAZ2B, ALDH9A1, IFT74, UNC5B, EGF, STAU2, ABLIM1, BMPR1B, TTC12, RERG, GOLT1B, GRIA3, KANK2, AMIGO2, GCLC, BMP1, TMEM163, F2RL2, CC2D2A, SNCAIP, SH3KBP1, TMEM158, ROR1, C4B, GBP2, SSUH2, DDX19B, RBM18, CYP51A1, PBX3, FNDC3A, PPFIA2, PKIB, NHLRC4, SH3BGRL, GPM6B, CHURC1, HSDL2, GABRG1, CERCAM, FMNL2, NFYB, HEPACAM, FDFT1, PITX1, FREM1, SMARCA1, BCKDHB, TMEM232, RORB, PIERCE2, ORAI3, ERLIN2, KCNK2, CLVS1, BLM, LDB2, CAAP1, MMP19, MYCL, PLD3, LEF1, TMEM47, GGT1, ARMC2, FAM227B, CPNE4, NFE2L3, HNMT, LUZP2, PTPRD, CYB561A3, AP3S1, WDR49, MTTP, GNG10, TEKT2, TEX9, ATAD2, PAPPA2, LIN7A, ANOS1, NRCAM, SKP1, BBS9, SEMA5A, KCNJ9, ABCA6, PCDH7, GNG5, ZNFX1, CCDC163, TMEM254, PGAM2, BAG2, DBX2, LRRK2, CTSO, NECAB1, ERBB3, ABHD14B, ENDOD1, WDR91, ADAMTS6, EVI2A, CRIP2, DNAAF6, CNTLN, NUDT4, PFDN4, NEURL1, SRPX2, IGFBP7, PDE1C, NEK5, JAM2, PRR32, EMC2, CCDC77, FAP, HOATZ, EMILIN1, PTBP3, SLC5A3, PRKD1, SUSD4, GMNC, IL5RA, BTD, TRAK2, IFT56, KLHL4, NUDT7, CFAP126, SHLD3, TMEM200C, DNAJC12, NEK11, FILIP1L, TRIM44, NIN, RABIF, ERBB4, MEF2C, TCP11L2, STAT6, MYO16, LAMP2, PNMA8A, MGST1, BBOX1, RGS20, ADGRL2, SLC25A10, ABCC3, MYLK, TESK2, SUSD1, STOML3, RAP1B, UFM1, SFMBT2, ITGB1, NR3C1, CLSTN2, VWA3A, CNTF, SVIL, SPAG17, DYNLT5, YPEL5, ZC3H11B, DIPK2A, PCDH18, PAQR6, MINDY4, CERT1, BCHE, KAT2B, SNTB1, TNFAIP3, KCTD6, GYG1, GALNT7, VSTM4, TDRD7, CABCOCO1, RGR, RAB32, NDNF, SCN7A, PTGR2, TPH1, EPCIP, COL5A2, KCNJ8, LGR4, UBE2C, ZBTB33, LPAR3, TRIP11, KITLG, CFAP107, EFHD1, CALD1, ENOX2, CCDC28A, EFNB2, TMEM123, SLC24A1, RADX, GSTM4, SLC27A2, TASOR, TRPC5, ADGB, PAIP2B, CEMIP2, CHST9, RND3, ETFRF1, ZBED1, DNAH11, ABCA8, DTWD1, NT5E, TM9SF2, PLA2G12A, H1-0, STAC, BEX3, DNAH12, ARHGAP18, LRRIQ3, DRC7, VAMP4, ZNRF2, NWD1, BCAP29, LIPG, PARD3B, WDR38, H3C2, CTNNA2, LIMS1, LACC1, ZNF28, RNF130, CREG1, GRIK1, ADD3, BRINP2, ALAD, BHLHE41, TNFRSF11B, LYRM2, MORF4L1, EMID1, TMEM132D, ROBO1, CFAP73, B3GLCT, ZNF671, CNTN1, DNAI1, FRAS1, CDON, ODAD2, BNC2, ARMC3, FUCA2, RAPGEF3, JAM3, FHL3, ADORA1, PRKG1, TNFAIP2, MGMT, SLC16A4, PPP2CA, BCL6, ITGB8, GLDN, SDC4, TOP2A, KIF1C, MOB1A, SPATA7, PCSK5, MAP3K19, ENPP5, SLC27A3, RASSF9, S100A10, LMO3, KANSL1L, CERKL, SERTAD4, TFRC, GRIK2, PLCG2, DNALI1, SLC40A1, SQOR, EIF4G2, ACSL4, PPP1R2, KATNAL2, SPRTN, TM9SF1, LAPTM4A, DDX43, PPP1R1B, NFE2L2, LDLRAD2, FMO2, ANO6, LOX, AKAP3, MT1F, AQP4, TFEB, CACNA2D3, ATOH8, SARAF, SLC4A4, COL8A1, FAM107A, ZNF474, STXBP5L, TCEA1, NKD1, CHRD, STON2, TENM3, MAP2K5, CRTAP, TIFA, PALS1, TCEANC2, DARS1, NEUROG2, INPP5D, SLC35D2, SMIM14, TMEM255A, PAM, GLB1L, MAP7, TRAF3IP2, THAP5, LAMP5, NTSR2, ZNF100, TTN, NOG, MAB21L2, MKX, DRC9, LMO2, DCAF6, NCAM2, VWA3B, LAMTOR3, COL11A1, MPDZ, GPX3, SYNC, DOK6, DHCR7, DNAI7, PCMTD1, SCLT1, PRRX1, SEC62, PTPN4, CDK6, OTOGL, LPAR4, PWWP3B, F8A1, CHRM4, MIB1, PMP22, TPD52, TAF9B, BPGM, DCPH1, LMBRD1, PCDH9, LHFPL6, TMTC1, SLC39A9, C7orf57, TMEM243, TXLNB, CAPS, HS2ST1, CCDC171, MT2A, TCIM, APBB2, CYRIA, AGL, UST, ZIC1, LYPLAL1, CFAP20DC, FAM229B, CHCHD7, GSTT2B, CHL1, JAZF1, GPD1, PTGDS, FOXP2, TMEM168, P2RY1, C1QL1, DHRS3, KCND2, CFAP70, EPB41L2, SHCBP1, GREB1L, CDC42SE2, COPS2, CFAP53, GPSM2, KIAA1614, ARHGEF3, ANKRD31, CYP1B1, TSPAN7, CIMAP3, ARHGAP20, ASCL1, SLC25A53, ACSS3, CGNL1, ITSN1, CPSF4, CCDC146, STING1, CFAP44, SELENBP1, S100A2

Column: media-2.xlsx-Differentied-Significantly_Down-GENEID
Genes (962): SHROOM2, COX10, ATP2B2, CTBP2, VPS37B, TUBB3, MKNK2, PTPRN2, ARMCX4, NKAIN4, ANK1, TMEM221, PFN2, ALPK2, FCHO1, AMDHD2, KCNMB1, JUN, FOXL2NB, NPTX1, FRMD4B, SLC47A1, DLGAP2, SLC2A1, PHYH, MAGEE2, ZNF114, PRRT4, CCDC125, MTMR4, ASGR1, CDO1, SDC3, TMEM63A, CDK5R1, NDRG4, PCDHB6, UTP4, BRPF1, DNPEP, FIBIN, TPRG1L, LMNB2, UBN1, PDCD4, PLCG1, NF2, TMPRSS7, HPCAL1, COL4A6, FAM174A, DPYSL5, PID1, JRK, PGCKA1, CCDC184, KIF7, CHRNA9, TIMP3, FANCA, PEG3, DHX37, FBLIM1, SGSM1, SIPA1L2, UAP1L1, NRN1, PPCS, TSNARE1, MLH3, GPD2, SERINC5, SEZ6L, ARC, CD276, GPC2, NECTIN1, LOXL1, PWWP2B, CLDN1, TFAP2C, HECTD3, MASP1, DDX25, VARS1, TBCK, LRP5, NKAIN1, SLC25A20, DDR2, ARSI, AMER1, CDH4, CADM3, ITGA6, CYP26B1, RADIL, HHAT, TOR3A, ATP7B, IL6R, URB1, PGAM5, DDX60, CACNA2D1, OSBPL5, VSIG10L, PKDCC, ARHGDIG, PIEZO1, TCF3, TIAM1, CSMD2, PSEN2, ME3, SCAP, DISP3, BAMBI, SPHK2, TSPAN18, AP5B1, RNFT2, MAP3K10, FAM13C, EIF4H, AFG2A, MDFI, TKTL1, C1orf159, ZNF835, ADAMTS8, MYO1D, TRIM36, ARAP3, ZNF783, KCNT2, KCNK3, ETV5, NNAT, BCAS4, PDZD4, AGPAT1, SLC68A1, RALGDS, VOPP1, CAMK2N2, PCDHGB4, GTF2H4, SHC3, TTBK1, ADD2, SOWAHB, NINL, CPS1, HIP1R, LMO1, GPC1, TMEM192, RAB3D, CARS2, CIART, B3GAT1, DPF1, TRIB3, FLYWCH1, OLFM2, NTN3, UNC13A, TRIM25, ANLN, EXTL3, HAS3, SEC61A2, MGAT5B, GPR143, MARVELD1, LETMD1, GPSM1, GLMP, FOXP1, PLPPR3, TCEAL8, VXN, CACNA1H, LY6H, PHF11, MFSD12, COL26A1, PFKFB3, CADM2, KLC2, CTDSPL, NEURL1B, ZNF253, MEX3A, PFAS, DNER, LGR6, PCDHGA7, SLC4A3, KCNC4, ZNF518B, ITPKA, SBF1, TMEM86A, FOXK1, ADCY3, SHC1, EFNA2, H1-3, MVB12B, LIFR, SDK2, GAS7, ATP10A, CNKSR2, PRR5, CHI3L1, SFSWAP, FLT3LG, CHN2, SGPP2, TMEM132A, CX3CL1, INAVA, CTNNBIP1, MAGED4, COL4A1, JMJD6, ADGRA1, HSPA4L, SH3BP2, NKX6-1, TRPM4, CADPS2, DSP, HPCAL4, LDAF1, NMI, KRT18, CBS, DSEL, GRAMD1B, CC2D1B, PCDHGA2, MRTFA, RBM5, SRF, INSYN2B, PFKP, ZNF354C, PGBD5, RFNG, LRAT, PSD, SYT12, HUNK, MAGEE1, LTA4H, TMEM98, FLCN, BTN3A1, TRIB2, HID1, ANO8, ATXN7L3B, HRK, WDR93, PCDHGA4, TLN2, SRRM4, CD36, RGS7, NAPRT, SEMA4C, CORO1A, MYO5B, HEY2, LMTK1, MAGEH1, MAPK12, PCDHGA1, PSKH1, DOC2A, ZNF586, TMEM150C, SALL3, MGAT1, LRRC8A, TGIF2, LIMK1, DPYSL4, ABCG1, SEPTIN9, PCDHA1, IGSF9, PLCB3, EPB41, KLF9, CALB1, UBA7, JAG2, HSDL1, JDP2, CNTN2, PCDH8, TSPAN13, RRAGD, KCNQ5, CORO1C, SEMA6B, ADAMTS2, MMP24, MTCL1, RHBDF1, HCN4, RIMS3, SLC29A4, SLC12A7, TLE3, TSKU, GDAP1L1, ABCA1, ARHGEF4, C3orf52, INF2, TRAM1, CTSH, CSF1, LHFPL4, ARMCX2, EPB41L4B, EPB41L3, MAMLD1, SMPD3, PROSER2, KCNQ4, ZDHHC22, CELF1, ERMAP, CARMIL3, CAMKK2, MMP17, RNF144A, SPIRE2, TUBB4A, MAPK11, EPHB4, GNAZ, TWIST2, MID1, POLG, DOCK9, ABTB2, FLOT2, LIME1, TTC13, FLVCR2, CNKSR3, SLC6A9, NUDT14, ADISSP, MIB2, RAB20, MARS2, ZDBF2, AGO4, CLIP2, KCNC1, HS3ST3B1, PPP1R13L, CDR2L, PRSS53, ZNF135, FBXW8, FBLN1, RUNDC3A, MX1, APBA1, ARHGEF10, FGD6, MEX3B, SFXN5, SNX10, ELFN1, CTXND1, BCL11A, DUSP15, TMEM44, COL18A1, GALNT16, RAVER2, ANGPTL2, TMEM176B, ADSS2, ZFP36, MPP2, RARA, ZNF71, GOLGA8B, HS6ST3, NUP210, FSCN1, JPH2, ADGRB2, PDE1A, GNG4, EPHX2, FSD1, BBC3, CKMT1B, PHLDA1, SF3A2, ENC1, GLI4, SLC35B4, NEXMIF, HK2, NDE1, PCDHGA3, BRIP1, DCLK2, LRRC4, DNAJC6, WNK3, ZMAT3, HAP1, GPR161, CHAF1B, NRP2, GPRIN1, OBSCN, PPP1R14C, MGAT3, ZBTB12, RASL10A, TOX2, ZNF469, GMFB, BCAN, ARFGAP1, KNOP1, CYP4F12, PLCXD2, TRMU, DACT1, RCCD1, GTPBP3, RNF182, TSPOAP1, TMEM151B, TMPO, ITPKB, TMEM198, RGMA, FHOD3, CNR1, SBK1, FAM43A, FXYD6, DAW1, BAIAP2, CHST3, AEN, SEC61A1, FAT3, SLC29A2, RAB11FIP5, OPRK1, HOGA1, GAD1, METTL1, SUZ12, PLPPR5, KAZN, MYH9, NKX6-2, CCDC152, TONSL, CAMKV, WDR86, CRISPLD2, MYBBP1A, UBXN11, TSPYL5, MEN1, VAMP7, RPS6KA2, SH2B1, SLC25A48, DHX34, GRIK3, ADAMTS7, SLC25A22, CXCL16, BRAT1, CELF3, KCNIP2, FAM111A, MXD4, RHOBTB2, GNG2, SESN2, TBC1D9B, NEFH, CAMSAP1, CBARP, RTN4R, TENM4, FAM131A, PHF21B, DGKI, BMS1, JUP, SCAND3, BEX2, IMPDH1, MDN1, LRATD2, LFNG, FBXL16, PASK, GRB10, NYAP1, CRAT, LINGO1, ZNF785, SLC36A1, LMTK3, PRKD2, PGAP4, COL27A1, MCF2L, SH3BP4, SH3RF1, HSPA12A, RXRB, GSDMD, SARM1, IGF2BP3, SAR1A, COL16A1, CAMK2A, CAMK4, PCDHA3, ZNF697, TBC1D22B, TMEM130, MTARC1, CDKN2C, MYH14, TRIM14, LRRTM2, PHF20, KSR1, SPSB1, RTN2, CRACD, CYFIP2, TMSB15B, ACSF2, ARNT2, MYL9, ADGRD2, GPR88, CCDC85C, NRIP1, RELT, CPNE2, CACNA2D2, SFRP1, RPS6KL1, RPS6KA4, TMEM63C, DAAM2, CAMSAP3, DCAF1, WNT7A, CAPN10, ACSS1, DGLUCY, CEND1, FOSL2, CPXM1, STMN3, TLCD3A, C11orf87, GPR27, LOC730098, TMEM35A, IRX2, RINT1, TAFA5, PKD1L1, RALGAPA2, GRID2, F11R, STUM, TPBG, CPAMD8, GPRASP3, ABCC8, C1orf198, SLFN12, SLC6A1, AVL9, KIF21B, COMP, GASK1A, TENT5B, CALU, KBTBD11, ZNF793, SMARCC1, LYNX1, C1orf226, FANCF, SLC24A4, TSPAN14, IFFO2, ACAP3, STK40, PSMB9, TLR3, ASAP2, SHANK3, SAPCD2, NRXN2, SLC2A6, PDE10A, ACP6, CLDN15, MICAL2, TRIM17, EEF1A2, ATP2B4, KRABD3, CRMP1, KIF26B, CHDH, SEZ6L2, RASA3, ACKR1, EFNB1, RIN2, PXDN, ADORA2A, GRK5, ADAP1, CEP170B, FBXO17, SLC4A8, EEPD1, KIF1A, FAM234B, KCND3, AK4, ATP6V0E2, ACKR3, DAPK3, ARVCF, SH3PXD2B, CACNB4, GINS2, KDM2B, KIRREL1, KIRREL2, MAP3K6, TTPAL, VTI1B, BGN, KCP, ACTN1, RAI14, PCDHGB1, KLHL17, TIMP2, FBXL17, PIGZ, TEAD3, RAB3IL1, S1PR2, PRKCZ, VSIR, ITGA9, DNAJC15, SORBS3, KIFC3, SLC26A11, WDFY2, CRB1, RELL2, RBM19, BRME1, KIF6, SUSD5, ADAM23, SEMA3C, HAPLN3, PREX1, VPS26B, HNRNPUL1, SPTBN4, ZNF746, LPCAT1, NARF, ZNF626, MAGEL2, EAF1, PRDM16, HES4, SHC2, AGTPBP1, BMAL1, RUFY4, ZFYVE28, GAS6, PPP1R26, EVC, KCNN1, SCARF2, FZD3, TBC1D2B, FREM2, VAV2, STAC2, DIRAS1, RPS19, ZNF316, CFAP65, EFS, TEAD2, FAM53B, B4GALNT4, BRD9, LMNB1, RENBP, TMEM145, RCC2, MAPT, WTIP, TMEM132B, MEGF11, PTCD2, HSPA1L, LRIG1, NOP53, MEGF10, SCN3B, COTL1, ANKRD13B, CELF2, SYT6, PRKAR2B, ZKSCAN7, CA14, FAXC, IGFBP3, SRM, AGAP2, PPP2R2C, SLC38A7, GABRB3, MAP3K9, CASKIN2, IL27RA, PAG1, ZNF284, STK10, ALS2CL, HLA-C, TECPR1, KDM4A, STRN4, TAGLN, CACNA1G, EPRS1, ZNF214, SPATA13, APLP1, SYNJ2, B3GALNT2, LRFN4, MAPK8IP2, DTX4, FRMD5, MLF2, PICK1, MCAM, PPL, ZNF598, PDCD11, SNRNP27, GATM, LSM14B, NID1, RUNX1, PNCK, SEPTIN3, DUSP12, CASKIN1, ARL5B, AP2A2, SLC9A5, ZNF883, NEBL, SHFL, RO60, CELSR3, SLC16A14, USF2, CADPS, ST6GAL2, COL5A1, CBX2, AXIN1, MYH10, EPHA7, ALPL, SHANK2, S1PR3, MIIP, NECAB2, ATCAY, TAPBPL, MPPED2, SLIT1, MMD2, TRIM46, CACTIN, PLEKHF1, BYSL, PCDH1, TNFRSF21, NETO2, ADGRB1, CDV3, B4GALNT1, JAG1, GFRA1, PPP1R3C, LRP3, RHPN1, NCLN, BCL2L1, PTPRU, VGLL4, ALDH2, THBS2, EIF4E3, PCLO, BRSK2, ZNF274, RIMBP2, PYGB, AP3B2, FAM241B, ZNF91, HSD17B14, CMTM5, PROM1, RGMB, HAPLN4, JPH3, TNS3, PTBP2, PELI3, OTUD7A, GUCY1A1, DIO3, PIP4K2C, LRRC55, ADAMTS15, TTC9, SHISA6, GYPC, PRRC1, ADAM15, ST6GALNAC4, ANKAR, ARMCX1, CEP15, PALD1, KCNF1, MAOA, LRRC2, BTBD17, AGAP6, LRRC34, ZNF557, C1QTNF6, PRMT2IP, INA, ATP8B2, P3H3, ATP1A3, TNFRSF10B, NRP1, TNR, PMVK, SERINC2, GAL3ST3, PLEKHO1, EI24, FAAP100, TMEM25, CIITA, ZNF519, SH3PXD2A, MAP6D1, KCNQ2, KNDC1, KCNH7, DAB2IP, RAMP3, CACNG7, POLR3A, RIC3, TGFB1I1, PISD, RCAN1, CPT1C, NLRC5, PPP1R3B, HS3ST3A1, CCDC150, DHRS13, RTL8A, SCN2A, SYT7, CHKA, CRTC2, VSTM2L, CPE, ZNF544, GALNT18, PDIA2, ECE1, GNAI1, SPTBN2, HECW2, RNASEH1, ACTA2, PTPRO, RIMKLA, STMN4, ADAM19, LHX2, ARID5A, CHRNB2, ZGLP1, SYDE1, CNN2, ST8SIA3, TMEM131L, LY6E, KIF5A, TANGO2, DNMT3A, SLIT3, CEP131, NIBAN2

Column: media-2.xlsx-Differentied-Significantly_Down-SYMBOL
Genes (974): GAL3ST3, HECW2, RNF144A, WNT7A, GALNT18, KLHL17, TENM4, KRT18, SLC6A9, PCDHA1, STUM, STMN3, AK4, CPT1C, CELF2, FBLN1, PRKAR2B, RRAGD, COL5A1, MTCL1, SPSB1, IGSF9, SCARF2, ZNF883, PRMT2IP, ADAP1, ANLN, ARHGDIG, RALGDS, NARF, COL27A1, TGFB1I1, RGMB, KCNQ2, ZNF284, TMEM176B, CHRNB2, MTMR4, MAGEL2, LFNG, PLCG1, RFNG, WDFY2, MEN1, ADGRA1, B3GAT1, OTUD7A, BMS1, EEPD1, KCP, EAF1, MFSD12, ADISSP, RAB11FIP5, CHDH, LRIG1, TUBB4A, OSBPL5, H3C11, ADSS2, NRN1, TMEM151B, SCAP, RIN2, BRPF1, CRMP1, STAC2, CDK5R1, CRB1, LHFPL4, KRABD3, EIF4H, SPTBN2, COTL1, KCNMB1, IL6R, ADGRB2, ZNF557, MEGF11, C1orf226, DPF1, TMEM35A, MAGED4, ANGPTL2, ARNT2, GATM, ZNF91, FOXK1, SLC24A4, MMP24, CHAF1B, URB1, ENC1, UAP1L1, CADM3, BEX2, CALU, NBPF15, SLC38A7, RIMBP2, CA14, KSR1, CAMSAP1, CADM2, ZNF785, FLYWCH1, RUFY4, NTN3, LRP5, LPCAT1, LRRC55, B4GALNT4, SESN2, HK2, TSPYL5, ALPL, PPP1R26, NF2, ABCG1, TRIM36, SLC29A2, GRK5, SRM, JUP, LYNX1, JAG1, CC2D1B, DACT1, DUSP15, WTIP, TMEM150C, CAMK2A, DUSP12, SLFN12, PHF20, PDIA2, ZFYVE28, BBC3, NYAP1, LY6E, JUN, VTI1B, MX1, TMEM198, GTPBP3, AP3B2, FOSL2, SHROOM2, KIF6, ATP6V0E2, CCDC125, LIFR, RPS6KA4, B4GALNT1, ZNF519, PXDN, CPAMD8, CDKN2C, TMEM192, CORO1C, JMJD6, SGSM1, MYH14, MAPK12, ANO8, LTA4H, ADCY3, RGMA, CACTIN, TSNARE1, DAW1, PDE1A, ADAM15, SLC9A5, TNR, CLDN1, RHPN1, RPS19, TMPO, GINS2, MRTFA, ARHGEF10, LRRC8A, NDRG4, H3C3, NEXMIF, COL4A6, ITGA6, AMER1, SLC25A22, EFS, PFAS, CD276, JRK, ACTA2, FAM111A, RO60, TRIM25, DHRS13, ADGRD2, BAIAP2, DACH1, MARVELD1, VXN, TTBK1, GALNT16, PLEKHO1, TSPAN14, ZNF783, HID1, SPHK2, TSPAN18, DIO3, CALB1, SF3A2, MAOA, TSPOAP1, IMPDH1, ALS2CL, CPS1, KIF21B, MLH3, UTP4, TMEM132A, LDAF1, CTSH, DNAJC6, CBS, SRRM4, APBA1, BAMBI, CELF3, JDP2, EPHX2, SCN3B, CNKSR2, ADORA2A, PPP1R13L, SH3BP2, ZNF135, HS3ST3B1, DOC2A, CLDN15, SHANK3, TTC13, ARID5A, CRACD, AGO4, GAS6, VAV2, CAMKK2, SLC68A1, KIF5A, EPHA7, GAS7, NUDT14, DNAJC15, GPR88, EPB41L4B, CPE, PROM1, CACNA2D1, TMSB15B, TANGO2, SBK1, TMEM25, CACNG7, ME3, MPPED2, IFFO2, SHFL, CYP4F12, MGAT5B, SAR1A, GASK1A, NKX6-2, DPYSL4, ZNF114, SEC61A1, PCDHGA2, CDV3, C3orf52, IGF2BP3, ANKRD13B, CD36, RGS7, MID1, ZNF746, LRRC4, SYT12, FAAP100, ATP10A, DHX37, GRIK3, ZNF586, BRAT1, LINGO1, BTN3A1, USF2, ANKAR, JPH2, CASKIN1, TCF3, MIB2, HES4, PICK1, SCN2A, CRAT, TOR3A, IGFBP3, PCDH8, PLCXD2, ADAMTS2, UBXN11, EPB41, SYDE1, EFNB1, SLC35B4, TMEM130, KLC2, AGAP6, MYO5B, NID1, EPRS1, C11orf87, DISP3, ERMAP, RUNX1, GOLGA8B, STK10, CDO1, AXIN1, PTPRN2, SDK2, KCNF1, DTX4, PCDHGA1, KDM2B, TRIB3, SLC12A7, CACNB4, GPR143, RCAN1, ARMCX4, TMEM98, FBXL16, SPATA13, RNFT2, PCDHGA4, SERINC2, LRFN4, SLC36A1, RXRB, HPCAL4, MYH9, GSDMD, GLI4, MAP3K9, TBCK, KIF7, ANKRD20A1, POLR3A, GTF2H4, NINL, PLEKHF1, SHC1, TMEM145, FAM53B, COL26A1, ANK1, NPTX1, ALPK2, ABCC8, FRMD4B, MAMLD1, CACNA1H, SEMA3C, PEG3, CARS2, TIMP2, ZMAT3, TIAM1, TKTL1, PHLDA1, NCLN, CTBP2, FAM234B, GRID2, SEZ6L2, ZNF274, EPB41L3, FANCF, CAPN10, ADD2, FXYD6, EXTL3, DAAM2, BRIP1, MMD2, PTPRU, HUNK, PRR5, TRIM46, SH2B1, ST6GAL2, TAGLN, METTL1, ARVCF, DAB2IP, HAP1, TMEM131L, KLF9, TMEM63A, AFG2A, RPS6KA2, MYBBP1A, ZNF835, PPP1R3B, MAPK11, PDCD4, GABRQ, RBM5, NMI, TMEM86A, WNK3, FCHO1, PIP4K2C, SLC4A8, AGTPBP1, KCND3, TWIST2, H3C1, DAPK3, HLA-C, EVC, EI24, ATP7B, PSD, HIP1R, RBM19, TGIF2, RCCD1, RIC3, DHX34, BTBD17, NEFH, VPS26B, ZNF793, PKDCC, PHF11, CRTC2, FAM43A, SH3BP4, KCNQ4, BCL11A, PCLO, SNRNP27, ACKR1, H4C2, IL27RA, PFN2, HAPLN4, CELF1, MAPK8IP2, CMTM5, NIBAN2, NUP210, ZBTB12, NECTIN1, TEAD3, ALDH2, BCAN, TNFRSF21, RTL8A, MYO1D, ADAMTS8, HEY2, MARS2, RELL2, PROSER2, SLC2A1, LRATD2, CHRNA9, CADPS, LETMD1, TEAD2, PRRC1, PRSS53, AGPAT1, DLGAP2, ARHGEF4, GPRIN1, FLOT2, PFKP, PCDHGB1, HCN4, PALD1, MMP17, RARA, BRME1, CEP170B, AGAP2, KNOP1, LMTK3, BRSK2, CARMIL3, CTDSPL, ATP2B4, TIMP3, KCNT2, SLIT3, CHI3L1, PLPPR3, TLR3, COL4A1, SAPCD2, FLT3LG, CHST3, FAT3, KNDC1, ECE1, DSEL, KBTBD11, ZDBF2, PAG1, SCAND3, RALGAPA2, TMEM63C, PAK6, PDE10A, NDE1, PCDHA3, DCLK2, PIEZO1, CAMK4, CRISPLD2, SHISA6, TSKU, PRKCZ, TMEM132B, MEX3A, LRRC34, S1PR2, RINT1, FBXL17, STK40, PCDHGA3, UBA7, FREM2, OPRK1, GPRASP3, SLC29A4, HS6ST3, TCEAL8, NECAB2, TUBB3, PNMA6A, SFXN5, RADIL, PPL, NRXN2, P3H3, DCAF1, CCDC152, ZNF544, TRPM4, MXD4, LHX2, SFSWAP, LIME1, CKMT1B, CBX2, TPRG1L, HNRNPUL1, C1orf159, HHAT, SMPD3, SMARCC1, FAM241B, GDAP1L1, NETO2, ARMCX1, NKAIN1, FBXO17, RAB20, NKAIN4, CHKA, EEF1A2, JAG2, DOCK9, VSTM2L, SOWAHB, PTBP2, GNAZ, CAMSAP3, SIPA1L2, BMAL1, FAXC, MLF2, DGLUCY, SYNJ2, CNKSR3, FSD1, VAMP7, SLC16A14, ZNF354C, RIMS3, RTN4R, HAPLN3, HRK, C1QTNF6, MGAT1, STMN4, LRRC2, KIF26B, PID1, NLRC5, AMDHD2, INSYN2B, FAM131A, DDR2, ARSI, EFNA2, ZNF316, PCDH1, RAB3D, TLE3, DDX25, DNER, ZNF598, STRN4, SLC4A3, RAI14, ACSS1, TLCD3A, TOX2, CPNE2, VOPP1, TSPAN13, SARM1, ASAP2, TTPAL, GNG2, RCC2, H2BC14, MDFI, FRMD5, SLC25A20, HSPA4L, ZNF518B, FAM174A, MASP1, TONSL, ATXN7L3B, CSF1, ARMCX2, GRAMD1B, SLC47A1, TRIM14, TRAM1, TBC1D2B, MYH10, FLCN, GRB10, MICAL2, MCAM, TMEM44, SH3PXD2B, SDC3, H4C13, FBLIM1, SH3PXD2A, MGAT3, ITPKB, LOXL1, CNR1, INA, ZNF626, GMFB, HSDL1, FOXP1, SUZ12, PTCD2, NRP2, ARAP3, FOXL2NB, NEBL, DDX60, GPC1, LRRTM2, SHC2, H3C6, PWWP2B, ADAMTS15, C1orf198, CCDC150, NAPRT, SLC26A11, DGKI, PIGZ, DPYSL5, PSEN2, TNS3, PLPPR5, TLN2, HPCAL1, KIF1A, GPC2, ZDHHC22, GNG4, CASKIN2, LGR6, BRD9, KAZN, KCNC4, BCL2L1, MAGEH1, HAS3, ZNF253, DSP, LMO1, CYFIP2, SLC6A1, CFAP65, ARL5B, ATP1A3, UNC13A, PHF21B, PKD1L1, ZNF214, GABRB3, RHBDF1, CIART, CSMD2, SEC61A2, TBC1D22B, ATP2B2, SHANK2, CEND1, SEMA4C, GPR27, TENT5B, MAPT, SGPP2, IRX2, INF2, CHN2, SLIT1, COMP, SEMA6B, ZFP36, CXCL16, MAGEE1, PPP2R2C, CYFIP1, PPP1R14C, BCAS4, CPXM1, GPSM1, ACP6, SEZ6L, ATCAY, PDCD11, PRRC2B, BYSL, ADAM23, KIRREL2, GPR161, CNTN2, ACAP3, PCDHB6, CLIP2, ITPKA, MYL9, GYPC, PGCKA1, PPCS, SLC25A48, RHOBTB2, TAFA5, PCDHGA7, ZNF71, CIITA, AVL9, MKNK2, PRKD2, MPP2, FAM13C, HOGA1, CBARP, MEGF10, LY6H, LSM14B, PHYH, KIRREL1, SPTBN4, GALNT13, TECPR1, CEP15, TNFRSF10B, ACSF2, JPH3, S1PR3, RNF182, ABTB2, PGAP4, MAP6D1, COL16A1, CAMK2N2, AEN, CADPS2, TRIM17, RPS6KL1, CORO1A, LMNB2, NOP53, EIF4E3, INAVA, LIMK1, HECTD3, MIIP, ADAMTS7, PPP1R3C, TFAP2C, PTPRO, HSD17B14, ZNF469, NRP1, DNMT3A, KCNQ5, PLCB3, MAP3K10, PISD, CACNA2D2, TPBG, KIFC3, H2BC3, ST6GALNAC4, TAPBPL, CDR2L, SBF1, HSPA12A, TRMU, CYP26B1, BGN, FSCN1, RENBP, FBXW8, CCDC85C, FLVCR2, KDM4A, ACKR3, MVB12B, RUNDC3A, SH3RF1, COL18A1, ST8SIA3, MAGEE2, ETV5, H1-3, MCF2L, ZGLP1, GFRA1, RTN2, THBS2, VGLL4, PGAM5, CACNA1G, PMVK, AP2A2, PASK, PNCK, DIRAS1, NBPF20, B3GALNT2, CNN2, LRP3, CAMKV, CTNNBIP1, TBC1D9B, DNPEP, LMNB1, CDH4, LRAT, PFKFB3, KCNIP2, NNAT, TRIB2, FZD3, KCNC1, HS3ST3A1, SNX10, RASA3, KCNH7, EPHB4, ACTN1, CELSR3, ELFN1, SALL3, PSMB9, ZKSCAN7, COX10, GLMP, SORBS3, TMPRSS7, SYT7, AP5B1, POLG, PDZD4, NEURL1B, OLFM2, GPD2, RAB3IL1, FIBIN, NKX6-1, TTC9, LMTK1, RIMKLA, MDN1, HSPA1L, VSIR, PYGB, FGD6, SHC3, VPS37B, WDR86, RNASEH1, SERINC5, SUSD5, SYT6, APLP1, PELI3, SRF, PSKH1, GNAI1, VSIG10L, PRRT4, RAVER2, TMEM221, MEX3B, RAMP3, FANCA, RELT, SLC2A6, OBSCN, F11R, ASGR1, ADGRB1, ARFGAP1, GAD1, ZNF697, PREX1, RASL10A, FHOD3, ITGA9, ADAM19, PRDM16, ABCA1, PGBD5, NRIP1, VARS1, WDR93, SPIRE2, CX3CL1, CCDC184, GUCY1A1, ATP8B2, KCNN1, ARC, UBN1, SFRP1, PCDHGB4, MAP3K6, KCNK3

Column: media-2.xlsx-Down_regulated_genes_in_both-GENEID
Genes (39): SEMA3C, CIITA, CADM3, GALNT18, CACNA2D1, NKX6-2, MYH14, SLIT1, TSPYL5, KCNT2, LRRC2, TCEAL8, PID1, GNAI1, LRRC34, TAFA5, TMEM132B, PDE10A, MAOA, ZNF544, DNAJC15, ARMCX4, IGFBP3, CAMK2A, CPT1C, PPCS, HECW2, BRSK2, ZNF469, NNAT, GFRA1, GLMP, ARSI, CADPS2, NRN1, CLDN1, TAGLN, PGAP4, ZDBF2
